Paper: PMC13513302
Source: Rummagene, which extracts columns of genes from supplementary tables. Genes are given as human symbols even where the study used another organism, and not in the table's order.

Column: v1.xml-Table_1-Marker
Genes (5): ATF4 ATF6 BCL2 DDIT3 EIF2AK3
